Paper: PMC13728117
Source: Rummagene, which extracts columns of genes from supplementary tables. Genes are given as human symbols even where the study used another organism, and not in the table's order.

Column: 41698_2026_1593_MOESM1_ESM.pdf-5-Gene
Genes (10): CD44, FN1, ITGB4, KIF14, LAMC2, MCM6, PCNA, RAD51AP1, RFC4, VCL
